Source: Rummagene, which extracts columns of genes from supplementary tables. Genes are given as human symbols even where the study used another organism, and not in the table's order.

Genes (7): CNTFR, GABRP, FDCSP, CALML5, HOXB13, ONECUT2, PSAT1
Column: ijms-22-01266.nxml--Brest_Cancer

Genes (6): CNTFR, ONECUT2, GABRP, CALML5, FDCSP, HOXB13
Column: ijms-22-01266.nxml--Symbol

Genes (6): PLCH2, OXTR, SUSD2, H2AC11, KRT16, AFF2
Column: ijms-22-01266.nxml--Ovarian_Cancer; ijms-22-01266.nxml--Symbol_1

Paper: PMC7865215
